Paper: PMC5078112
Gene lists read by software from the paper's tables and supplementary files (Rummagene). Names were converted to human gene symbols, whatever the organism studied; row order is not kept.

Column: oncotarget-07-33483.nxml--De-regulated_gene
Caption: Present: During final preparation of the manuscript by the authors, OAS1 (**2**)  List of the top 10 up-regulated and top 5 down-regulated genesIFI27OAS2DHX58CFBANKRD38PDZK1OAS1BST2IGFBP3IFI6PKIASLC47A1CGNL1EPHX1PGD
Genes (15): BST2 CFB CGNL1 DHX58 EPHX1 IFI27 IFI6 IGFBP3 KANK4 OAS1 OAS2 PDZK1 PGD PKIA SLC47A1
